Paper: PMC12790502
Gene lists read by software from the paper's tables and supplementary files (Rummagene). Names were converted to human gene symbols, whatever the organism studied; row order is not kept.

Column: 10495_2025_Article_2200.nxml-Table_1-Role_in_cholesterol_metabolism
Genes (7): PCSK9 DHCR7 DHCR24 TM7SF2 HMGCS1 HMGCR LDLR
